Source: Rummagene, which extracts columns of genes from supplementary tables. Genes are given as human symbols even where the study used another organism, and not in the table's order.

Genes (37): ANXA1, CACYBP, CCL5, CD74, CXCL2, CXCL3, CXCL8, CXCR4, CYBA, CYP26A1, DNAJB1, DUSP1, DYNLL1, GADD45B, GZMK, HLA-DPB1, HLA-DRA, HLA-DRB1, HSP90AA1, HSPA1A, HSPA1B, HSPA6, HSPA8, HSPD1, HSPE1, HSPH1, IER3, IFITM1, IGFBP1, IL1B, JUN, JUNB, KLRC2, SBDS, SLC2A3, SQSTM1, TIMP1
Column: 41421_2020_236_MOESM2_ESM.xlsx-RPL_vs_Control-NK1_cells_RPL_vs_Control
Caption: healthy controls. Unsupervised clustering of disease-associated differentially expressed genes in the dNK1, dNK2, and dNK**3**  Supplementary Table S3

Genes (45): AREG, CACYBP, CD74, CMC1, CXCL2, CXCL3, CXCL8, DNAJA1, DNAJB1, DYNLL1, FTL, GADD45B, GADD45G, GBP2, HLA-DPB1, HLA-DRA, HLA-DRB1, HSP90AA1, HSP90AB1, HSPA1A, HSPA1B, HSPA6, HSPA8, HSPB1, HSPD1, HSPE1, HSPH1, IER3, IFNG, IGFBP1, IL1B, JUN, JUNB, KLRC2, MAFF, NFKBIA, PLAAT4, PPP1R15A, SBDS, SDCBP, SERTAD1, SQSTM1, TIMP1, TUBB4B, UBE2S
Column: 41421_2020_236_MOESM2_ESM.xlsx-RPL_vs_Control-NK2_cells_RPL_vs_Control
Caption: healthy controls. Unsupervised clustering of disease-associated differentially expressed genes in the dNK1, dNK2, and dNK**3**  Supplementary Table S3

Genes (56): AHSA1, ANXA1, AREG, BAG3, CACYBP, CCL3L1, CCL4L2, CHORDC1, CXCL3, CXCL8, DEDD2, DNAJA1, DNAJA4, DNAJB1, DYNLL1, EIF4A3, FKBP4, FTL, GADD45B, GBP2, HLA-DPA1, HLA-DPB1, HLA-DRA, HSP90AA1, HSP90AB1, HSPA1A, HSPA1B, HSPA6, HSPA8, HSPB1, HSPD1, HSPE1, HSPH1, ID1, IER3, IGFBP1, JUNB, KLRC2, MAFF, MRPL18, NEU1, NUDC, PLAAT4, RGS2, RILPL2, SERTAD1, SOD1, SQSTM1, STIP1, TCP1, TUBA1A, TUBB4B, UBB, UBC, UBE2S, ZFAND2A
Column: 41421_2020_236_MOESM2_ESM.xlsx-RPL_vs_Control-NK3_cells_RPL_vs_Control
Caption: healthy controls. Unsupervised clustering of disease-associated differentially expressed genes in the dNK1, dNK2, and dNK**3**  Supplementary Table S3

Paper: PMC7779601
